Paper: PMC12719768
Source: Rummagene, which extracts columns of genes from supplementary tables. Genes are given as human symbols even where the study used another organism, and not in the table's order.

Column: mmc1.pdf-1-iCCA-4
Genes (41): TTN, OR2T27, DYSF, POTEJ, H6PD, CIMAP2, HCLS1, MAP3K19, SUCO, POTEI, SLC6A9, CHIT1, OR2T29, PCARE, CEP63, POTEF, CELSR3, HADHB, C1orf162, ECEL1, LY75, MST1, HSPG2, REG3A, SYNC, SWT1, LRP2, OR2T5, TNK2, NHSL3, NBPF9, AMOTL2, ADRA2B, ECM1, ALS2CL, ANKZF1, MYOM3, COBLL1, ASTN1, FCER1A, COL6A6

Column: mmc1.pdf-1-PT4
Genes (40): MAP3K19, LY75, NBPF9, POTEF, CIMAP2, MST1, SYNC, ADAMTS9, CELSR3, COL6A6, NHSL3, ECEL1, SWT1, TNK2, AFM, HERC5, DLEC1, SHROOM3, PIGX, ECM1, C1orf162, ANKZF1, HSPG2, OXCT2, HADHB, POTEJ, MYOM3, HCLS1, PCARE, OR2T27, OR2T29, SUCO, AMOTL2, FCER1A, OR2T5, LRP2, POTEI, ALS2CL, CHIT1, ASTN1

Column: mmc1.pdf-1-iCCA-8
Genes (36): BARD1, PCDHA4, ERICH6, ECEL1, HLA-A, BBS9, OBSCN, NBPF3, TTN, TLR1, OR2T29, POTEI, TTC23L, MST1, ZNF717, GUK1, AMOTL2, ARAP2, MTA3, BIRC6, HMGB4, SUCO, UBXN11, EGLN1, POTEJ, OR2T5, REG3A, NEB, PDE11A, OTULINL, CCSER1, MTERF4, NPL, CCK, PIGX, CLK1

Column: mmc1.pdf-1-PT-8
Genes (37): OR2T29, MTERF4, ECEL1, YBX1, ZNF717, CHRNA1, NPL, BIRC6, FAM53C, BBX, MTA3, BARD1, PIGX, OR2T5, SUCO, REG3A, HNRNPR, RHOA, NBPF10, NBPF9, EGLN1, POTEI, HMGB4, CCK, OBSCN, TTN, GUK1, PPIE, ARAP2, NEB, AMOTL2, CCSER1, MST1, TTC23L, POTEJ, POTEF, TLR1

Column: mmc1.pdf-2-USP17L18
Genes (41): RPA3, GALNT7, TMEM168, SHROOM3, CALCR, PTPRZ1, TCAF2, ABCA13, GPER1, SPARC, PRIMPOL, SYCP2L, PCDHB13, PRKAG2, FOXD4L5, WDR36, CYP21A2, ABCA1, ADAMTS16, CBLL1, ASB10, ANK1, PDLIM2, OR2A14, PDLIM4, HMGXB3, GALNT17, RPL9, HSD17B8, HERC5, PRR23D1, MAP3K7, ZKSCAN4, PCDHB8, AFM, PCDHB5, HLA-A, PCDHA11, SLC6A19, ROR2, HLA-B

Column: mmc1.pdf-2-PDLIM4
Genes (41): ABCA13, PCDHA11, BMS1, ASB10, NPFFR1, CYP21A2, HLA-B, TCAF2, RB1CC1, AOPEP, GALNT17, TTC16, ZKSCAN4, PRR23D1, ARMH3, ABCA1, HLA-A, FOXD4L5, PCDHB5, HMGXB3, CALCR, GPER1, RPA3, PDE6C, HSD17B8, SYCP2L, PCDHB8, OR4C46, OR6Q1, PTPN3, TMEM168, LRP4, PCDHB13, COL13A1, PDLIM2, PITRM1, VSTM4, VIM, CBLL1, ROR2, PRKAG2

Column: mmc1.pdf-2-NNT
Genes (39): PCLO, ADGRB1, KATNIP, CES5A, TECPR1, OR4C46, CHPF2, PLXNA4, KNL1, EARS2, INF2, TCAF2, CEP78, IDE, PHGR1, USP20, FBN2, CCER1, AGAP4, PRR23D1, NPIPB2, AHNAK, OR51B4, NPIPA3, ADGRG6, TMEM119, ADGRG3, HLA-B, CUZD1, KIAA1549, MOB2, OR51B6, MMP7, GFM2, MUC5B, GPR84, CCDC136, TMC3, ABCA13

Column: mmc1.pdf-2-ABCA13
Genes (39): C16orf96, MOB2, FOXD4L5, USP20, TMEM119, CEP78, SRRM2, OLFML2A, NPIPB2, CES5A, AGAP4, OR51B6, CUZD1, RHOT2, AHNAK, KATNIP, MTMR6, ADGRB1, KIAA1549, GPR84, OR4C46, MUC5B, CCDC136, PRR23D1, CEP170B, CHPF2, EARS2, KNL1, PLXNA4, TECPR1, TMC3, MMP7, IDE, INF2, NPIPA3, PHGR1, CCER1, OR51B4, PCLO

Column: mmc1.pdf-2-SUN1
Genes (40): PDSS1, KRAS, TBXAS1, IGSF22, C9orf50, PRH2, TRPM1, ATG16L2, PTK2B, OR8K1, PRR23D1, SLC15A5, C8orf58, OR5M11, PSPH, PCLO, SLC6A13, OR11G2, TAF6, TCAF2, CEL, KIF26A, ORM2, GOLGA8B, CKAP4, OR52N4, PREX2, CALML3, PLA2G4D, PDCD7, PAX4, ALKBH3, OR4C46, DNAH10, MYH6, OPN1SW, HIP1R, CEP295, FAN1, TAS2R43

Column: mmc1.pdf-2-SUN1_1
Genes (39): PCLO, GOLGA8B, PREX2, OR8K1, ALKBH3, PDSS1, TSR3, CALML3, PLA2G4D, OR4C46, PTK2B, MSLN, KRAS, SLC15A5, MYH6, IGSF22, OR52N4, SLC6A13, CEP295, ATG16L2, PRH2, DNAH10, PAX4, C9orf50, ORM2, OR5M11, TAF6, CKAP4, OR11G2, TRPM1, HIP1R, TBXAS1, TCAF2, FAN1, PRR23D1, OPN1SW, GOLGA6C, C8orf58, CEL

Column: mmc1.pdf-2-PCLO
Genes (39): C9orf50, PHGR1, AHCYL2, MUC16, TRIM22, MCF2L, LRP4, PRR23D1, PCK2, NDOR1, OR4M2, DNAAF11, KRT6B, MUS81, PARD3, MAP3K14, PLA2G4B, KRTAP9-7, KRT9, RP1L1, OR6C70, SPATA31F1, PTPMT1, SVOPL, OR6Q1, CNOT12, DHX37, PPL, DNAH17, VSIG2, OR51A4, TECPR1, DENND3, SMPD3, TMC3, TCAF2, MAPKAP1, KRT15, USP31

Column: mmc1.pdf-2-PCDHA4
Genes (40): LRP4, KRT6B, TRIM22, PTPMT1, DENND3, CNOT12, MAPKAP1, PPL, H2BC12, MUC5B, OR6Q1, PRR23D1, RC3H2, FKBP9, PHGR1, C9orf50, HOXC11, OR6C70, AHCYL2, SVOPL, AKAP11, PARD3, PCK2, NDOR1, OR51A4, MAPK9, NPIPA3, VSIG2, ATXN7L1, ARHGAP26, RP1L1, WNT2, TMC3, CPSF4, DHX37, BBS9, PLA2G4B, DNAAF11, MCF2L, MUS81

Column: mmc1.pdf-2-HK3
Genes (39): OR5M11, RSPH9, ATXN1, PDLIM2, LRTM3, BRD10, PRRC2A, TMC3, DNAAF11, CILP, BMS1, PLA2G4D, MYO9A, OR4C46, GPX5, PAPLN, MANSC1, PRR23D1, WASHC2A, MUC5B, ZNF862, PCLO, CIPC, PHLDB1, KRT6B, GRID2IP, TCAF2, TPCN2, TRPC6, FER1L6, GBGT1, SLC6A13, EEA1, AHNAK2, SUN1, ZDHHC5, GPR84, DHCR7, OR2H1

Column: mmc1.pdf-2-PRRC2A
Genes (30): OR5M11, PDLIM2, PHLDB1, TRIM8, ZDHHC5, HPX, GBGT1, ARID3C, MYO3A, PCLO, PRR23D1, BMS1, OR4C46, ZNF862, HLA-DRB5, TPCN2, DNAAF11, ENG, ZDHHC12, TCAF2, MUC5B, FER1L6, DHCR7, GRID2IP, SPATA31F1, TRPC6, WASHC2A, RSPH9, SUN1, BRD10

Column: mmc1.pdf-3-TTC16
Genes (40): COL13A1, MYH6, NPFFR1, DHCR7, NACA, ZP1, CEP128, YIF1A, TAS2R43, PCSK7, ZFPL1, CLEC4E, OR6Q1, OR4C46, OR6C74, C1S, VSTM4, BMS1, ACKR5, AHNAK2, DYNC2H1, OR6T1, TCIRG1, GANAB, ARMH3, KRT6B, PITRM1, ALG9, LRP4, CUL4A, VIM, NOS1, NT5DC3, KRT84, PDE6C, OR5B2, ACSM4, MAPKAPK5, ATP11A, CIPC

Column: mmc1.pdf-3-GANAB
Genes (41): ATP11A, CXCL16, KRT84, ZFPL1, TCIRG1, VPS13C, DYNC2H1, VWA3A, SPTBN5, DHCR7, NACA, CLEC4E, KRT6B, NPIPB2, ZDHHC1, NPIPA3, ZMYND15, CIPC, ACSM4, GPS2, ALG9, MAPKAPK5, TAS2R43, AHNAK2, NDRG4, SYNM, OR6C74, CCDC144A, ACKR5, NOS1, USP6, DNAH3, CUL4A, C1S, ZNF689, CEP128, NT5DC3, PDF, SPNS3, OR6T1, YIF1A

Column: mmc1.pdf-3-KRTAP1-3
Genes (30): ABCA10, STAP2, MYH14, SIGLEC12, PPID, RIMBP3B, KRTAP1-1, PRNP, NUTM2F, TJP3, OTOP3, ABCA8, ARHGEF1, GOT1L1, VCF2, SERINC4, ZNF83, KIR2DL1, ACR, ZDHHC11B, KIR3DL1, CHRNA7, TMC6, NRIP1, ZNF107, KRTAP4-4, KRT34, KRT4, CASTOR1, KRTAP4-9

Column: mmc1.pdf-3-MYH10
Genes (32): PPID, KRT34, STAP2, PRNP, ACR, ZNF83, MYH14, KRTAP4-9, NUTM2F, CASTOR1, ARHGEF1, NRIP1, SIGLEC12, TMC6, OTOP3, TJP3, SERINC4, KRTAP9-7, MAP3K7CL, ABCA10, GOT1L1, ZNF107, KRTAP1-3, ABCA8, KRTAP1-1, KIR2DL1, CHRNA7, RIMBP3B, VCF2, KIR3DL1, INTS1, KRTAP4-4

Column: mmc1.pdf-3-MSLN
Genes (39): SUGP2, OR7D2, ELMO3, CCDC178, MSLN, KRTAP1-1, CES5A, VCF2, RGL4, IDH3G, DNAH17, MAP3K7CL, RAI1, SMPD3, SRCAP, NRIP1, DOP1B, OR11H1, ZNF528, C18orf63, DEFB125, KRTAP4-9, ZNF107, CLEC18C, BPIFA3, AIFM3, SLX4, KRTAP1-3, PEAK3, ATXN3L, ZNF98, ZDHHC11B, ZNF628, TSR3, SRRM2, NUTM2F, DIP2A, PLA2G4C, SDK2

Column: mmc1.pdf-3-SLX4
Genes (33): DIP2A, OR7D2, ATXN3L, ZNF528, KRTAP1-1, VCF2, PLA2G4C, KRTAP1-3, CYP2F1, C18orf63, DEFB125, RAI1, DNAH17, KRTAP4-9, AIFM3, ELMO3, NUTM2F, SUGP2, NPIPA3, CES5A, RGL4, CLEC18C, ZNF107, DOP1B, NRIP1, SDK2, PEAK3, BPIFA3, IDH3G, SMPD3, ZNF628, CCDC178, SRCAP

Column: mmc1.pdf-3-CYP2A7
Genes (16): KIR2DL1, SS18L1, PTGIR, RIMBP3B, ARHGEF1, LGALS2, CBR3, NAGA, TP53TG5, VCF2, SLC25A5, CHRNA7, RSPH6A, LAMA5, VCX3B, MAGEC1

Column: mmc1.pdf-3-SMPD3
Genes (22): MAP3K14, KRT15, VCX3B, KIR2DL1, MUC16, VCF2, ARHGEF1, DNAH17, NAGA, KRT9, TOB1, PTGIR, RSPH6A, LAMA5, SS18L1, TP53TG5, LGALS2, CYP2A7, CHRNA7, RIMBP3B, OR7E24, CBR3

Column: mmc1.pdf-3-VWA3A
Genes (25): TEKTL1, TP53, NCF4, RAB12, PLXNB3, NT5C1A, CYB5B, NBR1, KIR3DL1, VCF2, PRAM1, CYP2F1, NUTM2F, PET100, NAPSA, DEFB129, TUBB8B, KIR2DL1, LAMA1, GAGE13, NRIP1, SDK2, BPIFB1, SLC16A8, RIMBP3B

Column: mmc1.pdf-3-MANSC1
Genes (39): CYB5B, PLA2G4D, SDK2, LRTM3, BPIFB1, NBR1, VWA3A, RIMBP3B, VCF2, PAPLN, DEFB129, NRIP1, CIPC, KIR2DL1, GAGE13, NUTM2F, RNF151, ACR, KRTAP20-2, EPSTI1, GPR84, POLN, PLXNB3, MYO9A, EEA1, NT5C1A, PRAM1, CILP, RAB12, CYP2F1, KRT6B, TEKTL1, NCF4, TMC3, NAPSA, KIR3DL1, PET100, SLC16A8, LAMA1

Column: mmc1.pdf-4-SPTBN5
Genes (39): KRTAP17-1, HAS1, DNAH17, ZDHHC1, SYNM, TANC2, CXCL16, NPRL3, GPS2, PLA2G4F, OR11H1, USP6, ZNF689, LOXHD1, ETV4, DNAH3, MAP3K7CL, VWA3A, ZNF516, LILRA4, RRP1, RIMBP3B, TULP2, KRTAP10-2, CYP2A7, OR7D2, NDRG4, WIZ, NPIPB2, CYP2F1, MYH8, CLTCL1, CHST8, VPS13C, CCDC144A, ADGRE3, ATP8B4, RASAL3, ATP9B

Column: mmc1.pdf-4-ETV4
Genes (24): ATP9B, TULP2, KRT4, ADGRE3, VCX3B, RRP1, WIZ, DDX53, RIMBP3B, LOXHD1, HAS1, CYP2F1, CLTCL1, ZNF182, VCF2, ACR, OR11H1, PCDHGA6, TRIOBP, CHST8, MYO18B, CYP2A7, PCDH11X, OR7D2

Column: mmc1.pdf-5-MYO18B
Genes (9): DDX53, PCDH11X, SLC4A3, PCDHGA6, ZNF182, VCF2, TRIOBP, KLHL4, ACR
